Paper: PMC9822106 (part 79 of 178)
Source: Rummagene, which extracts columns of genes from supplementary tables. Genes are given as human symbols even where the study used another organism, and not in the table's order.

Column: pcbi.1010761.s009.xlsx-Epi_GEMs-V1731
Genes (47): MAFB, WASHC1, SCLT1, AGO4, INPP5K, NIPAL3, FYRD1, TMEM107, KCNJ2, SLC9A9, DAAM1, H3C10, PAFAH2, PPIP5K2, ZNRF2, KHDC4, RND3, TFPI, TRIP12, AHCYL2, SETD1B, TTBK2, ZNHIT6, MTO1, IL2RA, MAPK14, ZNF638, GK5, KIF3A, BCAT1, RTKN2, GLYR1, ZNF107, SEC24A, MSLN, KLHL8, SPIDR, TACSTD2, RAB9A, LMBRD2, GM2A, NUP214, PLXNA3, KLK8, GMEB1, SSH1, EGR3

Column: pcbi.1010761.s009.xlsx-Epi_GEMs-V1732
Genes (45): STAT6, BRCC3, SBF2, CLOCK, ZRSR2, PUS7L, PRR12, TLR1, BRD10, MTERF1, OGG1, PANK3, FKBP15, TSGA10, PAFAH2, TENT4B, H2AX, SPTSSB, SMAGP, SLC16A3, SPRR2A, GSE1, NR4A3, BLM, COL7A1, TAOK1, PARP8, B3GNT5, FAM199X, ZNF468, TMEM62, ASAP1, FAM228B, LAMB1, REC8, PPOX, ENTPD4, CMTR2, ADAT1, EPC2, APBB3, ZNF16, ZFHX3, GLMN, MAP7D3

Column: pcbi.1010761.s009.xlsx-Epi_GEMs-V1733
Genes (44): RPUSD2, ZBTB2, FGL2, BTAF1, TUBA1C, TSPAN1, PRCP, BCL11A, TACC3, GXYLT1, CCR2, ZNF586, KCNK6, CTSC, NOL9, MTF1, MTERF1, UBR3, ZNF600, MTMR1, CPPED1, CLCN6, CIDEB, CXCL6, SLC25A53, SORL1, CENPT, PTGER4, NR2C1, FILIP1L, MACC1, GALNT10, H2AC8, PPWD1, IL4R, ITPR2, NPIPB5, COG3, EMILIN1, CUL5, TAF1A, ZRSR2, GOLM2, TMEM167B

Column: pcbi.1010761.s009.xlsx-Epi_GEMs-V1734
Genes (45): NAA30, SH2B2, COMP, TYW5, SLC25A35, CUL9, ZNF317, PRIMPOL, TPRN, DCN, ANKRD36, ZBTB22, CENATAC, ALDH2, GIGYF1, HEATR5B, TFF3, SHLD2, RAB27A, STIM1, UBE2C, FOXK1, FPR2, ALG6, FAM24B, TOR4A, TRIP12, HEY1, LILRB3, ADAMTS4, GM2A, LPCAT1, ZNF502, PAQR3, BMP2K, BCO2, IDE, A2ML1, NPPC, IL1RN, ZDHHC20, PRR14L, TARS3, PROSER1, ZNF524

Column: pcbi.1010761.s009.xlsx-Epi_GEMs-V1735
Genes (45): ABHD2, SUSD1, RNPC3, TXNIP, SF3A1, TM7SF2, SOS1, ESCO1, RBM12B, ITPK1, ZNF562, CITED2, MAP3K14, ZBTB20, SPHK2, RAB39B, TMCC1, ARHGEF37, IFRD1, ARPIN, CERK, BCAS4, AMFR, NAPB, HYPK, CBX4, WDR83, ZBTB25, LYST, RAP1GAP2, ARID1B, FKBP15, MYH11, GSR, TIRAP, NRG1, DHX37, METTL16, CD72, TRAFD1, ATP6V0A1, FAM110D, EXOG, RELL2, TEPSIN

Column: pcbi.1010761.s009.xlsx-Epi_GEMs-V1736
Genes (42): TAF13, NRAS, ELK4, PXYLP1, TCF7L2, EPS8, DSTYK, ZCCHC10, EXOC4, ST3GAL6, OSGEPL1, GREM1, DUSP22, NUDT19, TMEM135, CLDN15, PPIF, NKAPD1, SLC35A1, USPL1, NXF1, MEF2C, ERCC5, XKR8, POLG2, TMX3, PRR14L, DCAKD, SUN1, LEPR, ESF1, THAP2, TLR1, ETFBKMT, IL6R, CXorf38, ZNF557, SLC2A6, VEGFA, FSCN1, GPANK1, AGK

Column: pcbi.1010761.s009.xlsx-Epi_GEMs-V1737
Genes (45): IL17RA, RAPGEF2, EMILIN2, POLK, PALMD, RNF144B, GPS2, LETMD1, TBP, GATAD2A, MPHOSPH9, RANBP2, HPSE, DOCK9, NR2F2, ZC3H12D, PTGR3, NPPC, MRI1, EDRF1, HEMK1, CCN1, RAB11FIP1, WFDC1, ZNF263, TP53INP1, NXPH4, VPS13B, IKBKE, SLC7A6OS, CSNK2A2, ACAD8, CTDSPL2, IRAK4, CCDC80, OBI1, OSGIN2, CCDC186, KIF1B, DNMT3A, AMN1, ZC3H4, PLPP3, TUBD1, TMEM191C

Column: pcbi.1010761.s009.xlsx-Epi_GEMs-V1738
Genes (48): RNF170, CXCL2, PSEN1, TPRN, ZFC3H1, CYP24A1, VHL, RFX7, ZBTB16, GNS, MARF1, WDR89, PRKCD, ZNF561, ARHGEF15, DSTYK, SLC25A40, MZB1, ULK1, FUOM, CEP170, SIRPA, PIK3C2B, ZSWIM9, SIDT2, PHF12, DSE, PRR7, FMR1, BHLHE40, UGDH, RCAN1, EGR2, RNF113A, RBM12B, DDI2, TAFA2, LATS1, CTSZ, ABCD4, LYRM1, LYPLAL1, ADNP2, GCNT2, H2BC11, TRIM21, TAF1A, GNG2

Column: pcbi.1010761.s009.xlsx-Epi_GEMs-V1739
Genes (47): AVL9, SORBS2, FES, TF, SMCR8, TMEM143, TDP1, ETFDH, ANKDD1A, PAPPA, LIX1L, MAN2B2, TEP1, MAD2L1, HEXIM1, ETV3, GHRL, STRN4, GALNT1, FAM117B, HENMT1, TBC1D5, TRIM13, DUSP23, DENND4B, RBBP5, FBXO38, ODAD3, CSKMT, RRM2B, TAS2R4, IKZF3, C6orf136, TMTC2, ATXN3, CCDC88B, ESCO1, TBC1D10B, SIRT1, MTM1, HERC6, CDK5RAP1, PCIF1, PTBP2, RPP21, ZKSCAN2, FUCA1

Column: pcbi.1010761.s009.xlsx-Epi_GEMs-V1740
Genes (44): NOL9, LIN37, CKM, TOR1AIP1, VPS53, MIEF1, MARCKS, N4BP1, TOP3A, PRR12, ZBTB38, HIP1, DTNBP1, ZHX3, VNN2, GAK, DYNC2I1, ZNF335, GEMIN7, TGFBR1, SP1, CREM, ZNF222, IGFBP7, CCDC180, NEK5, ZBTB4, HOOK3, ZNF879, NUPR1, AGK, ELMO2, RAB5B, BANP, BRD3, TVP23C, MORC3, USP38, ZNF652, PHF6, SEC24D, TRMT1, NFYA, CNTRL

Column: pcbi.1010761.s009.xlsx-Epi_GEMs-V1741
Genes (42): CCDC32, RALGAPA1, ITPRIPL1, INPPL1, NIN, KAT2B, KIF22, GTF3C1, DYRK2, MAFF, TLK1, MRPS24, HMBOX1, LIG4, BBS2, PIK3CB, OXR1, WARS1, KRT78, FEM1C, SOCS2, EHMT2, SERINC5, FBXO34, ACSL6, FKBP15, GKAP1, CCDC91, ATP1B1, RXRA, MEX3C, DIPK2B, ZNF124, CAMK1D, KIF19, PTAFR, WDR76, MTMR6, MTMR11, PLAG1, HPGD, EPC2

Column: pcbi.1010761.s009.xlsx-Epi_GEMs-V1742
Genes (42): MLLT10, PGGHG, USP38, NOSTRIN, TAPBPL, EXOC4, PCID2, PPP2R5E, SIPA1L1, PTGS2, MEOX1, GTPBP2, MYCT1, PRR5, PBXIP1, SNX18, GM2A, SLC6A14, OGT, BCL3, DXO, SNN, MYL5, CDHR3, DERL3, LLGL2, TTC22, DDX60L, SERPINB7, ARAP2, APOL3, SGMS1, METTL17, CTCF, S1PR1, SLF1, C2orf76, PIGN, PHLDB3, ZNF641, GAK, HSPG2

Column: pcbi.1010761.s009.xlsx-Epi_GEMs-V1743
Genes (46): TDRD7, KCTD13, MIB1, BRCC3, PDGFRL, AKAP11, TXNDC16, ATP5MGL, OASL, SCN9A, RPP21, BLTP1, APOL3, PAPPA, TSLIG2, MT1F, CREM, AMY2B, RAB30, DICER1, TMEM267, FKBP11, SCLT1, BCDIN3D, RGS5, DPP8, CCNK, ATP13A3, TMEM91, NBPF11, GGT5, TOB2, ZNF92, ASCL2, METTL8, SOS2, GNS, SH3TC1, DCLRE1C, SMIM14, ARHGAP18, SNTB2, NDST2, RGS9, STMN3, CCDC174

Column: pcbi.1010761.s009.xlsx-Epi_GEMs-V1744
Genes (46): CREB3L2, TMEM168, PABIR2, MUC1, IRS2, NIBAN1, BCL6, TP53INP1, CENPT, SLC7A6OS, AGO1, UBE2G2, PFN2, ENGASE, PRKAA1, PLPP1, AP2B1, FUT4, ZBTB25, SIDT2, PDZD8, KLHL28, ARHGAP18, KRABD2, FSTL1, PLXNB2, SULT1A1, RRAS2, RALGDS, ORMDL3, ARID2, ZNF518B, KDR, POU2F2, CRABP2, WWP2, KLF16, KLHL20, C6orf132, XBP1, CSKMT, RNF43, C1QTNF3, RABGAP1, PTPRJ, C2orf68

Column: pcbi.1010761.s009.xlsx-Epi_GEMs-V1745
Genes (42): ME2, CABLES2, UAP1, KCTD20, PPWD1, SBF2, CCPG1, CKS2, COX7A1, PPP6R2, MMRN2, HBB, ALDH1A1, ZNF628, CCNL2, ALG6, GDPGP1, TMEM63A, TTC21A, NR4A2, ZNF267, CENPM, HSP90AA1, MARF1, NR2F2, LY6G5C, MACIR, FAP, BLK, ZNF654, SLC8B1, SKIC2, ZNF680, ALS2, WDFY1, PTPN9, TMEM33, KDM7A, PTMA, POLK, SPOPL, TTC13

Column: pcbi.1010761.s009.xlsx-Epi_GEMs-V1746
Genes (45): CES1, TRIM41, SLC11A1, PHF6, ADGRF1, PFKFB3, CDK10, CA13, MRPL53, SPRY1, MORN3, IREB2, SARM1, BCOR, LPAR5, HELQ, H2AC8, MFAP2, LYAR, C6orf47, SCAF8, PTTG1, EEIG2, EML4, NSUN5, ZNF84, SLC7A6, NOL10, SAMD9L, MANBA, PEX1, BRAF, SAMD9, SPRR2F, SLC35E2B, ACOT7, ANKHD1, CLMN, SLC71A2, CMIP, ZNF518B, ETFDH, TMEM86B, RUBCN, XPO4

Column: pcbi.1010761.s009.xlsx-Epi_GEMs-V1747
Genes (45): BLVRB, GABBR1, FUT4, MIDEAS, PIGB, SLC30A1, SCAMP4, AFAP1L2, ATF1, SLC30A7, BLTP1, HEXIM1, CNOT8, BACE2, USP18, INSIG1, MIA3, TRIM23, TRAPPC10, SLC9B1, SUGP2, IFNG, CLN3, RBKS, ZBP1, GTF2B, ARMH1, NUP98, PEX6, REM2, CD5, SENP6, SPOPL, KANK3, ZNF414, METAP1D, THRA, PGAP1, PRKCD, AGO2, CD226, TMEM182, PDZK1IP1, SP1, MT1H

Column: pcbi.1010761.s009.xlsx-Epi_GEMs-V1748
Genes (47): EPAS1, GOLGA4, CORO7, USP47, ZBTB25, SSBP3, SETD4, ZNF770, AKR1C2, TMX3, ATXN7, TRAF6, SPINK2, THAP5, TRAPPC11, NEMP2, MFSD11, MSRB1, GLIPR2, NPL, ZNF654, CYP2R1, CLDN5, SLC11A1, SCYL3, ZNF680, RPS6KB1, FGL2, TIFA, FBLN5, ERAP1, KCTD2, POLI, STAG1, CDK12, B4GALT5, FHOD1, RGCC, TATDN2, GPCPD1, USF1, CNKSR3, NBAS, SFT2D2, TMEM192, GPR171, RIGI

Column: pcbi.1010761.s009.xlsx-Epi_GEMs-V1749
Genes (44): PRKD3, ADAMTS1, CLEC2D, ZAP70, ZNF518B, ZNF600, ZNF654, APOM, KLHL15, RFESD, ZSWIM6, PHC1, WDR11, BNIP3, ZNF776, LIN37, ZNF266, TUBE1, CDS2, AP3M1, STAMBPL1, MICAL1, GMIP, RNF43, ARAP3, ATF5, ARHGEF9, TSLIG2, PELI3, RAB30, CENPM, TMEM267, ZDHHC20, SCYL3, CAAP1, TXNDC11, DOCK10, CHD3, TSHZ1, NOXA1, ALS2, WASHC4, WHAMM, LPGAT1

Column: pcbi.1010761.s009.xlsx-Epi_GEMs-V1750
Genes (46): PTGER4, H2BC11, ITGA10, CDH5, UBXN2A, RHPN1, FABP4, NCOA4, BRD1, CSTF2T, CENPL, PHTF1, ATG16L1, CDKN1A, ZNF398, ZNF263, GCLC, BMI1, IFIT3, SNX29, TIMP3, CHMP6, TMEM106B, NOCT, HMOX1, FCER1A, SPATA20, EXOC8, FOXJ2, XIAP, AKR1C3, SLC25A36, ESYT2, TTC33, AMFR, NRG1, CSTA, ZNF37A, CHM, ZNF808, NFATC2, N4BP3, OXNAD1, ZNF829, SLF2, RTP4

Column: pcbi.1010761.s009.xlsx-Epi_GEMs-V1751
Genes (45): GBP3, SERPINB4, PLXNB2, SMAGP, AEBP2, RALGPS2, PTGR3, NECTIN4, MAST4, RARA, PGBD2, MARCKSL1, ZNF155, SPSB2, ZFYVE26, SLC35E2B, SLC25A30, TUBGCP5, TBC1D5, LEMD3, PEX1, ERMAP, PIF1, NFATC1, VTI1A, ZFX, SLCO2B1, EGR2, ZNF143, ELF4, BNIP3L, PIP, FAS, WWTR1, CEACAM21, STRBP, C1orf174, ANAPC1, ABCD1, PRIMPOL, EEIG2, MBD3, POGLUT1, COMP, HES1

Column: pcbi.1010761.s009.xlsx-Epi_GEMs-V1752
Genes (42): ZNF37A, DYNC1LI2, MASP1, BRAF, DHFR2, ARRDC2, ZFYVE27, ABL2, RAB20, UBQLN2, BLNK, PITPNC1, NUDCD3, PECR, THAP7, ZNF687, GSTP1, NUAK2, MYSM1, NR2C1, PMP22, SIN3B, ZNF451, KIZ, CTDSPL2, NOL12, FZD3, MTFP1, CUL3, EXOC1, HAS2, CD200R1, ADH7, PCDH1, ATP2A3, NCOA6, NR1D2, FHIT, FRYL, TRPS1, PUM2, MROH1

Column: pcbi.1010761.s009.xlsx-Epi_GEMs-V1753
Genes (43): RARRES2, CLSTN1, CUL5, ST3GAL5, RC3H1, MIOS, ZNF335, ECM1, RRAGB, TREM1, MARK2, WDFY4, BICC1, LETM2, POLR2A, ITPR1, VPS39, CAPRIN2, SLITRK4, KLHL15, XAB2, MARF1, MAN2B1, ZNF282, ZNF117, WRN, DUSP18, RASSF3, TRMT1, KLHL18, BEX3, NRP2, DDIT3, TENT4B, SUGCT, ZBTB37, CDK10, UNKL, SRCAP, RPAP1, CTBS, SLC10A7, B3GNT2

Column: pcbi.1010761.s009.xlsx-Epi_GEMs-V1754
Genes (46): PLEKHB1, CENATAC, ZDHHC1, DHX37, ZDHHC2, DDX10, PAPPA, KIAA1143, CNOT10, JMY, ANKRD28, KLC1, TDRD3, NCK2, VWA5A, EML4, SMAD7, IKZF2, ZMYM6, KLHL2, GNL3L, ATP10A, JAG1, ZBTB33, ZNF487, EHMT1, KIAA0930, SP140, VPS39, ZC3H7A, FRZB, PANK3, LIG4, APOBEC3C, CYSRT1, EIF5AL1, EMP2, SOCS3, S100A13, SAMD9L, KDM3A, SYNGR1, RAB1B, AREL1, PEX26, DMXL1

Column: pcbi.1010761.s009.xlsx-Epi_GEMs-V1755
Genes (46): LCAT, ZFP90, TRIM23, ATG2B, FDCSP, MPV17L, PRKACB, NR2F2, KLRK1, UBLCP1, TINAGL1, MSH3, ACOX1, CAPS, TFEB, MRPS31, CUX1, C19orf33, UBOX5, SLC71A2, DNAJC10, SKIC3, TCP11L2, RPRD2, TTC7A, CAPN7, OCLN, PWWP2A, RASGEF1B, ZNF514, THADA, RIN3, KCTD12, OAF, GTPBP1, JAZF1, MIS18BP1, CNFN, PPM1D, ZFHX3, KPNA2, ADCY4, TTLL3, DENND5A, SIDT1, PLEKHO2

Column: pcbi.1010761.s009.xlsx-Epi_GEMs-V1756
Genes (41): SSH1, SOD3, IPO8, FZD10, SLF1, TAF3, KLHL12, CLDN11, TRANK1, STRIP1, JAML, SNX9, CNN3, CSNK1G3, TAOK1, HAUS3, DCLRE1C, PLCL2, ERRFI1, CCDC71L, STAT6, HEATR1, RDH10, SCRN2, CEP78, ACTB, RDH13, LDLRAD4, ZNF567, KCTD18, THAP7, KAT7, SLC24A1, SULT1A1, ADAMTS9, AKAP11, LIF, H2AC6, XPO7, ZNF16, CSF3

Column: pcbi.1010761.s009.xlsx-Epi_GEMs-V1757
Genes (44): ZNF280D, RFLNB, TBK1, ZC3H4, TCF7, CLASRP, S100P, CDK17, NAIF1, ZFP14, TMEM164, CRKL, TBC1D19, TTLL4, DSC2, SELENOO, DHX38, METTL18, SOBP, KRT5, SLX4, RAB27B, STRIP1, RCOR3, RBM48, HELZ, CLN3, AFF1, FHIP1B, ZKSCAN2, MAP4K5, PHKG1, TM6SF1, RABEP2, CCDC186, TOP2A, TWIST2, COX18, LMTK2, BTN2A1, DUSP18, APOL1, CCDC136, ARID1A

Column: pcbi.1010761.s009.xlsx-Epi_GEMs-V1758
Genes (46): NEDD1, SPRY1, PPP6R3, MOB1B, EIF3C, ZNF410, MPZL3, METTL4, RAPGEF6, P4HA2, ZNF559, PRR14L, CDK17, TAF3, TFF3, CCL17, RPS6KC1, ZNF689, ANKMY1, MIEF1, ZNF561, DHX58, SLC7A6, NRF1, ZBTB2, LMNB1, TRAK2, FDXACB1, NUAK1, LGALS7B, CRADD, ZNHIT6, ERCC6, RBM47, NEDD9, EVI5L, ZNF780B, FAM228B, ZFHX3, MTO1, ERO1B, PCMTD2, ADA, CERT1, DNAJC5, ZFYVE16

Column: pcbi.1010761.s009.xlsx-Epi_GEMs-V1759
Genes (45): CEP350, MYSM1, NCDN, ACLY, LRRC14, DDI2, PHF3, CCDC142, TSC22D2, LYRM7, CENPT, C15orf40, AGAP9, OMA1, ZNF18, MTMR3, ZNF569, XPNPEP3, NCOA6, RRN3, UPP1, FAR2, TGFBR3L, BTN2A1, LGALS3, KBTBD2, PSMA6, PIEZO1, ATG2B, KIAA0825, OGT, ABHD17A, RMND5A, HMG20A, ELP2, PNPT1, ATP5MGL, HERC6, RRAGD, GRK5, BTAF1, CREM, HMGCR, CDK1, HACD1

Column: pcbi.1010761.s009.xlsx-Epi_GEMs-V1760
Genes (44): MIGA2, CD27, LHPP, TLNRD1, MMAA, RCHY1, EDN1, TRAF3, FOSB, MT1F, TRERF1, APOBEC3D, KICS2, KIF2A, H1-4, ADGRL4, TNFSF13B, DIS3L2, REM2, KDM2B, TUT1, P2RY10, SACM1L, CCSAP, EPHA2, ZKSCAN3, RNF135, HENMT1, OSGIN2, TOPORS, APOBEC3F, HSPH1, RCBTB1, PDE7B, DYRK1B, H4C5, CGAS, BLNK, STXBP4, NADK, NGLY1, DTNBP1, RNF220, ZNF468

Column: pcbi.1010761.s009.xlsx-Epi_GEMs-V1761
Genes (45): RBM41, LGALS9B, ME2, VPS13D, TNFRSF4, TYK2, TULP4, UAP1, SAMD9, SEMA4A, CFAP410, LYRM7, HERC5, RADX, STAT5B, PIAS3, ZFP14, ACP6, NEO1, MBTPS1, DZIP3, PLEKHN1, CD160, DGCR6, ENC1, HECA, PM20D2, ZFC3H1, FADS3, C1QC, ZBTB24, NEU1, TAFA2, CKAP2, PDZK1IP1, ELMOD3, MSL2, ZNF273, AMPD2, PLBD1, MRPS31, PEAR1, KRI1, MRE11, INPP5A

Column: pcbi.1010761.s009.xlsx-Epi_GEMs-V1762
Genes (46): CTSK, KCNE3, CPE, BTBD7, PLAUR, TRIM52, GPATCH2L, PRKCE, CYB5D2, SCYL3, TMEM120A, RAB30, USF1, ZNF16, CDK17, GLMN, IER5, KCTD12, ARHGAP29, MAFB, PCMTD2, COG3, BLOC1S6, CAPN7, ARHGAP12, TRERF1, ARSD, FAM199X, ZNF136, NECAP1, ETV2, ATP2B1, ACYP2, NUDT19, VCPKMT, SNAP47, VPS39, FPR1, KLHL12, NADSYN1, SESN1, RAB3GAP2, UBE3D, KCTD13, SLC36A4, DGCR2

Column: pcbi.1010761.s009.xlsx-Epi_GEMs-V1763
Genes (44): SH3BP2, RFFL, B3GNT2, ATF2, ATXN1, NREP, AGO1, TTC13, ESM1, JMY, TRRAP, PRELP, ZNF277, MR1, CBX4, ARRDC3, TMX3, SLC26A2, DHRS1, ICAM1, PPIC, MTFP1, FAM43A, ZNF107, SIRAL2, KIAA1143, SELENOP, C15orf40, NOTCH4, FNDC1, TENT5A, B3GAT2, RBM10, USP36, SLC7A6, RNF141, SUGP2, CHST2, RAB31, MAGIX, RAPGEF3, PRDX1, RNF111, TP53INP2

Column: pcbi.1010761.s009.xlsx-Epi_GEMs-V1764
Genes (48): HAS2, AP4E1, ABHD5, PPP1R12C, MAP3K7, NEDD1, EPC2, UNKL, DENND1A, PHC1, NFE2L3, HIP1, SDCBP2, FBXO44, PPP1R9B, HSD17B7, GON4L, ARID3A, PHACTR4, FSTL1, MAP3K11, AMPD2, KLHL18, RUNX3, RAB12, ZZEF1, TBK1, ATP2B1, LPAR6, CD79A, GOLGA7B, HOXD9, PHF21A, SAMD4B, PDPK1, SWAP70, INTS1, CNEP1R1, LMBRD2, IRAK3, TRIB2, WNT5A, SOAT1, IVNS1ABP, ULK2, FBLN7, POFUT2, OTUD1

Column: pcbi.1010761.s009.xlsx-Epi_GEMs-V1765
Genes (46): BMP2K, ARL14EP, SCLT1, SECTM1, POGK, PTTG1, MS4A6A, ADAP1, CDK5R1, MAST3, ALPL, ZNF703, TNPO3, TEP1, STK38, ZMIZ1, PPP2R5A, CEPT1, LMBR1L, PGM2L1, TRPM2, FBXO33, VWA1, CHERP, SETD7, KIF13A, LINS1, FKRP, MIIP, ATP11B, KLHL28, NEO1, MCAM, ZNF770, DDX10, XPNPEP3, STK32C, DAGLB, SLC35A1, PRKCE, LDLRAP1, KCNQ1, TSHZ3, TNRC18, SLC25A20, ZNF136

Column: pcbi.1010761.s009.xlsx-Epi_GEMs-V1766
Genes (45): HUS1, TTC12, EPS8L1, WDR27, PPTC7, HEMK1, SBF2, GRIPAP1, GNA13, MFAP2, KRT13, ZNF780A, RASD1, TUBA1A, SGTB, CEP290, INAFM1, ENG, STAT6, IER2, PYROXD1, IL17RA, DPF2, LPL, C15orf40, ZNF527, FOXJ2, ALDH3B1, PIGB, LRRC14, TLE1, THAP1, CLDN15, H2BC15, KMT2C, RELT, ZNF800, BDP1, DNAH1, ZC3H7A, PEX26, EMSY, MTMR9, PRKAA1, VIPR1

Column: pcbi.1010761.s009.xlsx-Epi_GEMs-V1767
Genes (45): LIX1L, PHKB, PFKFB3, SESTD1, ABCD1, UBR4, ARID2, UAP1, OCEL1, GPAT4, CABIN1, ZNF28, SAA1, NEK9, GGA2, PLEKHM1, NPHP3, NR2C1, STX16, SLC9B1, KRT7, NIBAN1, SRRT, GJB6, FGFR1, UBR5, FAM169A, TBC1D15, NPRL3, ATP10D, ZNF335, ACAP3, ZBED2, PDGFB, CISH, FHIP2B, TGFB3, DOP1B, PDE7A, P4HA1, SSBP2, SENP7, RETN, CXCL9, NFYA

Column: pcbi.1010761.s009.xlsx-Epi_GEMs-V1768
Genes (44): ARL17A, SERPINI1, TCHP, SLC38A10, CRIP2, AMMECR1, CRTC2, CHN2, RASSF6, GABARAP, TARBP1, GTPBP1, VCPKMT, IPMK, TMEM260, RRP12, TNKS, ACSM3, WDR59, CWF19L2, GATAD2B, TAF1, RMDN2, PXK, NAGA, EZH1, HEATR3, USF3, CLDN10, TMEM229B, TRPM7, ARRDC2, MLH3, NUP214, MAML2, SMNDC1, GCLC, CBFA2T2, WASHC4, ZNF678, ATG16L1, RAF1, RORA, PLVAP

Column: pcbi.1010761.s009.xlsx-Epi_GEMs-V1769
Genes (43): DPY19L3, TMEM120A, ITCH, RCHY1, H4C8, IL11RA, SDC1, VPS9D1, ERCC5, SMC1A, PRIMPOL, LYRM9, AP3M1, FAM184B, CIPC, CYB561D2, ATP6V1E2, THAP1, ADARB1, PPM1D, ZNF786, PHACTR4, EDN1, BCL2L14, AMFR, SH2B3, RPS27, CEPT1, SAMD9L, RCBTB1, FDXACB1, CDK11B, SOX2, OXSR1, TBC1D5, INPPL1, ITGA9, HOMER1, TRAPPC11, HIPK1, STRADA, AKAP11, CTDP1

Column: pcbi.1010761.s009.xlsx-Epi_GEMs-V1770
Genes (45): GLCCI1, STXBP5, EEIG1, RIC8B, DNAJB4, ZNF33A, ZMAT3, RFX7, EHMT1, ARAP1, CDK17, CCND2, POC5, LAMA4, EIF3C, TSPYL2, ASNS, SESN1, TBCD, WDR27, SCAF4, RNF43, CTBP1, ENGASE, SESN3, RAPGEF1, ZNF865, ZC3H18, CPPED1, GPRIN3, RNF38, CUX1, AOPEP, CENPV, CLDN15, ZNF512, DIRAS3, SMPDL3A, KLF5, KIAA0930, KRT7, LGALS7, MBOAT7, CYB561D2, GALNT2

Column: pcbi.1010761.s009.xlsx-Epi_GEMs-V1771
Genes (41): IRAK4, MALL, CSAD, STRIP1, CCDC88B, PHF3, TMEM60, WDTC1, DNAJA4, GPCPD1, PCNX1, MLLT6, USP6, JADE1, CCDC32, AP4E1, YTHDC2, SLC16A4, RDH13, GLYR1, NIN, MIGA1, IFIT3, ZBTB41, APOL2, DHRS3, PDPR, CDK13, TBCD, KDM2B, ZFHX3, GAB3, DBF4, GIMAP8, POC5, TCTN3, AP5Z1, TIGIT, OGT, RAP2C, SCYL3

Column: pcbi.1010761.s009.xlsx-Epi_GEMs-V1772
Genes (41): TIFA, RAP2C, TRAPPC9, CARD11, GPR155, MCOLN1, ZNF526, HDDC3, CNOT9, ZNF277, DDHD2, COX18, ZC2HC1C, CGAS, SLF1, PLAGL1, BLTP2, RAI14, ZNF331, NEIL2, PNPLA2, PBX2, FAM13B, ZNF117, GALC, ARIH1, MSR1, C1orf56, FBXL4, SLC25A20, IL11, TRAFD1, UBR4, ANKRD49, PLK2, RCBTB2, ASS1, PKIB, TNFRSF10A, SLC37A3, CHFR

Column: pcbi.1010761.s009.xlsx-Epi_GEMs-V1773
Genes (47): GNS, CAMK1, POLR3A, ATG9B, WASHC2C, GTF2IRD2, CCL11, PATL1, MBTD1, ACLY, SIGLEC10, SPRY1, NRF1, PDPR, ZC3H4, PGPEP1, TMEM87B, ARL8B, FGD3, ARK2N, ARHGAP12, ACTB, ATP6V1B2, MACIR, KLHL12, MAP2K7, SYNPO, CTHRC1, VWA1, KLHL27, HMOX1, SSBP3, APOL1, STMN3, ZEB1, GGA3, KAT6A, FBXO11, CACUL1, FCGBP, EIF4E3, SLC26A11, MCOLN2, NPAT, MBTPS1, EML2, ZRANB1

Column: pcbi.1010761.s009.xlsx-Epi_GEMs-V1774
Genes (45): DCTN4, MBTPS1, LRRC8D, FBXO31, GBP5, TOM1, VPS9D1, ZFYVE28, ATP2B1, NR2C2, USP20, PLEKHO2, NFKBIA, JMY, EHF, NFX1, IQCN, ZNF761, KMT2D, HHEX, BLOC1S3, PPIP5K2, ORAI2, ZNF316, INO80D, GABRP, POM121C, WDFY2, PWWP2A, SLC12A6, TCF7, CTBP1, ZNF549, CUL4A, SLC43A2, DCAKD, ENGASE, ZNF836, ABHD5, LRIF1, APH1B, FZD3, MIOS, C9orf72, FBXO34

Column: pcbi.1010761.s009.xlsx-Epi_GEMs-V1775
Genes (44): ASAH1, ZNF212, RLN2, ALG13, LEMD3, SP140, YLPM1, IKBKB, SETD1A, LRP3, RELCH, CTDP1, TNFRSF18, METRNL, WDR83, PRKAG2, SMAD4, FOXP4, QTMAN, GALNT1, ZNF302, HIC2, CDKN2AIP, KCTD18, CEP135, ATP10D, PXYLP1, CKB, HSF4, ZHX3, TCEANC, TLNRD1, ZFP91, MAPKAPK2, ACTA2, SNX27, FZD3, STK38, MTUS1, PIK3CA, ERAP1, C3orf62, HMGCS1, RFX7

Column: pcbi.1010761.s009.xlsx-Epi_GEMs-V1776
Genes (46): PIK3CB, SLC35E2B, MIEF1, COL12A1, TMTC2, CAMK1D, PPP1R12B, MTMR1, CTHRC1, CCDC142, FCF1, RARA, ZNF512, TMLHE, RECQL, BEST1, SERTAD2, ZBTB40, IFRD1, LEMD3, SPHK2, RFX2, TBPL1, CAMK4, EXOC1, GSR, IRF2BPL, PIK3CD, CHD3, ZNF101, SFXN5, AGPAT3, GABARAPL1, ZNF33A, RHBDF2, MMP2, ZNF121, CRTC3, PARD6A, RAB20, APOOL, PROB1, GLYR1, ELK3, ENTPD4, CSNK2A2

Column: pcbi.1010761.s009.xlsx-Epi_GEMs-V1777
Genes (44): AMFR, XYLT1, ARMC7, SLC25A26, CLDN15, AFF1, CMKLR1, SPRR1B, USP10, LIPT2, LAMA3, CRTC3, SDC4, FOSL2, ID4, IL33R, NOL9, CDC20, LPAR6, ZBTB25, EPCAM, KLF11, USP9Y, LACTB, SLC4A8, IL1R2, MVD, GPAT4, SMOC2, MOSPD2, ANKRD42, CCL22, PMS1, DUSP23, GZMH, MARK2, THBD, UNC119, PLK2, HSD17B7, SIDT2, GAPVD1, KIF3A, SLC46A3

Column: pcbi.1010761.s009.xlsx-Epi_GEMs-V1778
Genes (44): ARMCX5, ZFP30, FCHSD1, ZNF592, RLF, HCFC2, BICC1, DDIT4, AZI2, DHX30, ANO9, NUAK1, TCEAL9, USP53, RCOR1, GPAT4, HOOK3, MFSD8, CSAD, PRKD3, AEBP2, ARHGAP11B, TMEM267, ZNF264, CADM1, MAP3K1, CNOT4, PLK2, ADGRL2, USP19, RADX, HDDC3, SENP3, SMC1A, FGFBP1, FOSL2, KAT7, RPRD1A, ACSS1, NEK8, SWSAP1, ZNF211, ADCK1, ATP7A

Column: pcbi.1010761.s009.xlsx-Epi_GEMs-V1779
Genes (42): MCM3AP, DSP, SGF29, C11orf96, RNF130, TNK2, CPSF2, SMIM1, PCOLCE, DAB2, CD83, MEF2A, BCAM, IGFBP5, NISCH, ENPP5, SRD5A3, EXOC2, GOLGA8A, HEPHL1, DSE, PIK3CD, HSD17B7, ARIH1, CCDC174, TUT7, CDK19, ACSS2, ZNF276, KIAA0319L, MBD6, CES2, SNX30, TFE3, RUNX1, KICS2, NUP98, KDM1B, NGDN, CBX7, CRKL, PRKACA

Column: pcbi.1010761.s009.xlsx-Epi_GEMs-V1780
Genes (45): PLB1, MAN1A1, ANKRA2, CH25H, ZNF248, ZMAT3, ATXN2L, MMP3, FBN1, HOPX, CIC, NGDN, AKAP10, PATZ1, GCA, MAML2, TBCD, ATP6V1E2, ADAMDEC1, TUBGCP4, GPR183, MROH1, STX16, USP36, RIPK3, NLRP1, BLM, CNBD2, TMED5, MIGA1, ACYP2, ADAMTS1, HILPDA, TSC22D1, TP53INP2, ALDH3A1, MED26, TRPM7, SBF1, VMAC, SLC6A6, TSHZ2, SLC45A3, ZNF668, LEF1

Column: pcbi.1010761.s009.xlsx-Epi_GEMs-V1781
Genes (46): KBTBD7, NEU3, C11orf71, CPQ, SUGCT, HGS, VRK3, TMTC2, MMP7, DNAJC5, MBNL3, PDE12, PRRC2B, CPSF7, UBR1, SERINC2, MTMR1, CATSPER1, ZCWPW1, ZNF654, MIB1, ARL14EP, TRIM4, ING1, CASC3, GATAD1, PBX3, BCL2L11, STK26, LTC4S, NUSAP1, MMP3, KLF8, CCN2, DDI2, H1-0, LMO7, VAV1, COP1, PTPRJ, DUSP16, PPM1M, UPF3B, SORL1, VPS50, MALT1

Column: pcbi.1010761.s009.xlsx-Epi_GEMs-V1782
Genes (47): MALT1, ABCD4, MAFK, GDF11, SETD1B, C1S, TMX3, SPATA2L, PGPEP1, TYW5, COQ10A, HECTD4, BRAF, KANSL3, RFLNB, PUS10, MNT, KDM1B, PTGDS, PBXIP1, ACKR3, VCAN, FBXL4, PLEK, B3GNT7, TMC5, NCOA6, NBPF3, CAMK1D, USP28, YTHDF3, GNB4, LRFN1, TMEM80, THAP1, KIAA0319L, MED16, IL6, CPNE5, RUFY1, ENPP2, SGK1, FAM76B, DYNC2I1, PDPN, TLK1, CHMP7

Column: pcbi.1010761.s009.xlsx-Epi_GEMs-V1783
Genes (45): PHACTR4, JADE2, SAA1, ADAM17, CNBD2, CTDSPL2, ZNF675, SDC2, SERPINB4, RAD17, TEP1, TOR4A, ARK2N, KYNU, ABCA2, ZNF44, DUSP4, ASF1A, DKK1, YOD1, GTPBP10, CLEC14A, MRPL38, SAMD1, ZMAT3, TMEM143, ZBTB25, RNF135, ATXN7L3B, ERCC6L2, SAP30, LHFPL6, AK9, APOM, ATE1, NFIB, SLC38A9, NIPBL, CD40, PIGB, CIART, CREB3L2, PIK3CA, ZMYND11, HERC1

Column: pcbi.1010761.s009.xlsx-Epi_GEMs-V1784
Genes (47): KAT2B, ARAP1, BCL2L1, ZNG1E, CD101, TCP11L2, SMNDC1, PCNX2, FBXW7, PPM1K, PARP16, HAS1, PDK1, ACSL1, MT1H, ZBTB48, ARMC8, XPO4, JAG1, SLC2A6, PPP6R1, NDRG1, EPS15L1, GRK5, MICAL1, MTO1, ZSWIM8, CEPT1, CRTC1, PRKAA1, METTL15, PRKAR2A, MAP3K8, TOP3A, FBXO44, CLASP1, SMAD1, NAF1, RELCH, NHERF2, STRADB, PELI1, SPRR2D, FHIP2B, XPNPEP3, TAPT1, INSR

Column: pcbi.1010761.s009.xlsx-Epi_GEMs-V1785
Genes (48): C1S, HCFC1, ZNF628, PPTC7, SESN1, DMAC2L, MCEMP1, AFF1, LRRC37A2, NFYA, SPOPL, NPAT, IL4I1, CENATAC, C6orf47, ZNF7, PRPS1, THRA, FRAT2, SPRR2G, AARSD1, OXSR1, PHF2, ZNF28, GCHFR, PPP1R12B, PCDH1, GALNT2, MAP2K4, SPATA2L, PKIB, DYRK2, CMTR2, SETDB2, CEP192, SNX10, POC5, PSME4, SLC15A4, RASGRP3, ERCC6L2, ABCB10, ATXN3, GTPBP1, DHRS1, SLC49A3, MON2, NPRL3

Column: pcbi.1010761.s009.xlsx-Epi_GEMs-V1786
Genes (45): NPW, MICAL3, RHOBTB3, MUC1, KMT5C, PPM1F, MACC1, TMEM182, IRF2BP2, DGKH, MICAL2, THADA, ZBTB10, SLA, ATXN1L, ARSA, AGGF1, SMG5, ZBTB11, GRAMD4, GCH1, PAQR8, RAB2B, PRPS1, SEC24A, POU2F1, MED14, CCDC82, PYGO2, APAF1, RC3H1, CCDC126, FBXO11, TBC1D5, CRLF3, PDE9A, RHOU, KIF1B, DEGS2, GALNT11, CGAS, EXOC2, FBLN2, MED16, EGR2

Column: pcbi.1010761.s009.xlsx-Epi_GEMs-V1787
Genes (47): EEF1G, TPM2, SLC39A9, ZMIZ1, TULP4, CDK12, TAF3, RPRD1B, PNPLA6, KLHL28, ZXDC, ANKHD1, STAG1, ZNF701, SYNE3, DPP8, ATAD2, GOLGA8B, RFXAP, CCDC9, SYCE1L, CEACAM1, ERO1B, RANBP6, CDK11B, CRYZL1, CENPB, KIF3A, SLX4, KLHL36, ZNF8, TAF1A, ERRFI1, SPSB2, FASTKD5, FGF7, HMGB2, TCOF1, MLLT10, PABIR2, BICDL1, NAA40, AKAP8L, NPIPB4, DGKD, LRRC14, TAF8

Column: pcbi.1010761.s009.xlsx-Epi_GEMs-V1788
Genes (46): PI3, SYP, PLEKHG3, PPP1R14A, HUS1B, FBXO46, ZNF467, U2AF1L4, FPR3, PODXL, ARRDC3, JAG1, CDAN1, RAP1GDS1, CIITA, ANKRD49, RAB13, RPAP2, CHML, PCGF3, CDK1, SGSM1, GAB1, ACTR3B, IRAK4, OSBPL7, APOOL, SOCS1, USP19, DAB2, ALDH1A3, VPS52, EFNA1, CXorf38, GOLM2, MMP9, FHIP2A, SMG5, BCL6, S100B, ATXN1L, ZDHHC18, AGO3, FUOM, ADGRG1, VWF

Column: pcbi.1010761.s009.xlsx-Epi_GEMs-V1789
Genes (41): KIAA0232, GK5, IL1A, VAV3, TRMT10B, KDM2A, S100A16, LAT2, STARD4, RP2, ACAA2, BICD1, ABR, RAB1B, IL17RA, SNX14, MEF2C, YJEFN3, ZNF91, OTUD3, PNPLA2, ADM, EPM2AIP1, ZNF136, TRIM35, SYNE2, FOXN2, SBF2, POLR3A, DGKA, ARHGEF2, UMAD1, FZD3, CGRRF1, TLR5, MXI1, AGO2, SMCHD1, FAM53C, INTS15, COL5A1

Column: pcbi.1010761.s009.xlsx-Epi_GEMs-V1790
Genes (40): ANKHD1, FOSL2, RRAGB, IL17RA, TC2N, GBP3, RAB3GAP2, FLVCR1, CCP110, PARP8, P2RX5, DNMT3A, TBC1D9, PRKD3, HDAC10, TATDN2, ATOSA, HSPB1, PIK3CB, MAL2, ABCD1, SAMTOR, PLB1, FAM193A, FHL3, QTMAN, C2orf69, CORO7, WDR76, WAPL, PGGT1B, DGKD, NFYA, HBB, SLC27A2, CXorf65, S100PBP, BCAS3, ABCC1, PPIL2

Column: pcbi.1010761.s009.xlsx-Epi_GEMs-V1791
Genes (46): ZC3H4, XPO7, EXTL3, GMEB1, CYB5D2, EFHC1, MED1, CRIM1, SYNC, NBPF19, PHAF1, CABLES2, SMOX, CMPK2, HSPG2, RBKS, MRPL1, METTL4, FLOT2, ATP6V0A1, NPPC, KAT8, SNCA, GAB3, UBASH3B, PI4KA, ABL2, PDLIM5, SELENON, KYAT1, ZNF790, TMX3, XRRA1, LCORL, KLF16, SEC16A, STK11, PRKAG2, HMGCS1, CATSPER2, CEP295, GPR160, ZBTB11, GRHL1, WDR37, NPEPL1

Column: pcbi.1010761.s009.xlsx-Epi_GEMs-V1792
Genes (46): SELENOO, SYS1, H3-5, TLE4, KCTD20, SAMD9L, ANKH, FBXO34, RUFY2, GALK2, TTC32, SEC23IP, SNX27, RAB2B, SST, PCNX1, SMAD3, EBF1, TIA1, HINFP, USP11, POLRMT, MAPRE2, BMI1, DNASE1, TSLIG3B, SPAST, ZNFX1, PROX1, ZNG1B, TGFA, STAT4, HAMP, GPALPP1, LTB4R, HOXB4, LRRC58, XRN1, ZNF792, TMEM106A, ZNF440, ZNF280D, TNFRSF21, SLC35E1, MAD2L1, JCHAIN

Column: pcbi.1010761.s009.xlsx-Epi_GEMs-V1793
Genes (48): GLE1, BBS9, TDRD3, ZNF668, NMT2, LRRC7, ZNF595, GZMB, ZNF16, FAM8A1, FBXL4, C1GALT1, CCNL2, ASF1A, NEK7, CNOT11, AP5Z1, NUPR1, KRT80, CEP350, ISG20L2, OGG1, RNF122, RFLNB, RARA, CCPG1, RESF1, DIS3, SMPDL3A, SHC1, RABL2A, SUGP2, PARP12, DLG4, TMEM245, RND3, ZNF587B, PTAR1, CIC, NBPF14, NUAK2, ZNF605, GARRE1, NINJ2, TENT4A, MYL9, COXFA4L2, HSPB1

Column: pcbi.1010761.s009.xlsx-Epi_GEMs-V1794
Genes (48): PLOD2, MTMR11, MEPCE, MIGA1, SEC24A, WDR7, DPP8, USP7, GTPBP1, PYHIN1, PHKG1, MCM5, KMT5B, H2AC8, DUSP2, KLHDC10, IL7R, NUDCD3, PSTPIP2, ARRDC5, PSPC1, DIP2B, E2F3, RPRD1A, BICD1, ASNSD1, USP4, MCTP1, SPOCK2, SH2B3, DHX58, HYAL2, PIGM, FBRS, ZNF793, ATG7, NFAT5, ZNF641, VWA5A, F8A1, IGSF8, LPCAT1, APLNR, VPS50, ATXN1, PARD6B, WDR6, HHAT

Column: pcbi.1010761.s009.xlsx-Epi_GEMs-V1795
Genes (47): MKI67, ASPM, MBNL3, TAS2R14, CPNE5, MRPL53, SLC7A11, CRLF3, CLDN1, BMI1, MRPS24, SH3YL1, ZNF780B, COL3A1, MYD88, PEX39, TGFBR3, OGFRL1, MAPK11, UGDH, KIN, ZNF559, IPO8, GTF2IRD2, RAPGEF1, MEGF9, NPRL3, ZFP91, TRIM21, GMIP, ARL4A, ZNF550, DPF2, ESYT2, MTREX, STXBP4, KLF16, NEDD9, SELENON, RP9, BCL2, WWTR1, PHF21A, PGM2L1, ZBTB48, H2BC5, DHX38

Column: pcbi.1010761.s009.xlsx-Epi_GEMs-V1796
Genes (40): RNF138, MFHAS1, FBF1, CCNK, SPINK5, PARP6, MAPKAPK2, MKNK1, DOCK5, MAOB, RNF113A, RBM47, ABCB10, TUBB4B, SESN3, SLC35E1, ZNF266, PPP4R3B, XRCC4, DNASE1, LMBR1L, ZNF587, TPK1, FGD3, FLT4, UTY, KRIT1, SLC36A4, SNRNP48, CAPN7, CCDC91, LIPT1, ADM5, DNAJB4, CRLF3, STK32C, TUBGCP2, NR2C1, INSIG1, H4C3

Column: pcbi.1010761.s009.xlsx-Epi_GEMs-V1797
Genes (44): UBR2, HERC4, WHAMM, ANKDD1A, DRC8, PIDD1, SLC2A3, JDP2, TRAK2, INSIG1, ITGAE, NBN, PGD, NOL12, SLC30A1, SEC16A, CLN3, ZRSR2, PHKG2, SIRPA, VPS54, INPPL1, LRRC8B, AP1M1, DTX3L, NDOR1, GPR137B, UPP1, SP140L, PGF, TNK2, MAN2A1, MBD6, KAT6A, RGP1, EHBP1L1, AGO1, FMR1, PCID2, PPIL2, PCNX1, CASP2, DHX8, CNST

Column: pcbi.1010761.s009.xlsx-Epi_GEMs-V1798
Genes (46): CMTM4, COA6, TC2N, MORC3, FAM167B, NCOA7, TTL, CD86, RALGDS, SLCO3A1, SPEN, TRRAP, ZNF701, ZNF740, PIP4P2, ZNF700, TENT2, MTUS1, KLHL8, GOLM2, HBA2, F2R, ST3GAL5, GATA3, ARMH3, HEY1, MED13, PHF6, GARRE1, AGPAT3, XRRA1, ZNF335, MAP2K4, SERPINB13, MAP3K8, PDE4D, DCAF5, ATAD2, GAB1, CCDC144A, SLC25A53, C10orf95, ZCCHC7, CDKAL1, MSMB, EGFL7

Column: pcbi.1010761.s009.xlsx-Epi_GEMs-V1799
Genes (44): UBR3, RFX3, MBOAT7, ANK3, LMTK3, ZBED6, IL1B, ZNF335, CREB5, TMLHE, MMP10, KRABD5, SEC24D, SERTAD2, ZBTB44, MAPK8IP3, CD93, KYAT1, ARAP2, ALG12, UBR4, CDK17, AMFR, SNIP1, PIEZO1, RNF39, GNG4, PIK3AP1, DENND11, RIPK2, ICA1, NOXA1, ARL14EP, FBXO21, EP400, XBP1, AMDHD2, JAK2, CUL4A, FGFBP2, TRIM33, RASA2, CNFN, NEK9

Column: pcbi.1010761.s009.xlsx-Epi_GEMs-V1800
Genes (46): HSPA1L, IL1B, SRGAP2C, MCTP1, EXOG, PIEZO1, ZHX3, SLC30A7, MRTFB, RFWD3, AP4S1, RNF103, SLC6A16, STAB1, MXD1, IL10RA, RESF1, LYRM9, SLC23A2, CLDN10, STAM2, RPS6KA5, PHKG2, CTSO, ERCC6L2, WWTR1, USP21, LTO1, CCN2, AGAP9, PARP4, KDM5D, SBF1, RDH10, THAP6, PSMA6, COQ7, SLF2, IFRD1, USPL1, ARMC5, C6orf47, ZNF76, C1S, ZNF461, PPP6R2

Column: pcbi.1010761.s009.xlsx-Epi_GEMs-V1801
Genes (44): MAVS, FGD2, TBC1D31, CLK2, ZC3H8, GRIPAP1, BANP, BROX, YLPM1, ZNF331, MIDEAS, CAMK2G, MVD, ATAD2, SKIC2, RBP1, NUDT17, C2CD5, SCAF8, ZNF787, PTPRS, LATS1, ZNF569, MYSM1, NOL12, DIRAS3, ZNF329, AKT2, PDP1, ZNF654, ZSWIM6, CIART, PCNX4, DCLRE1C, PRKAR2B, KRIT1, CXorf38, LYRM1, TBC1D9, STAC3, CNPPD1, NSF, ABCA5, RASA1

Column: pcbi.1010761.s009.xlsx-Epi_GEMs-V1802
Genes (45): CBLL1, USP49, MT1E, IPMK, GNS, SLC15A4, ZNF345, RALGAPB, GALNT10, CDK1, CCDC57, FASTKD5, CRADD, ADCK1, TRANK1, MINDY2, PPM1D, C6orf132, COG8, NLRP3, NPL, FGF7, MICU2, BTBD7, POLD4, SAMD1, ZNF12, PHKG1, CRTC2, TENT5A, TTLL4, RFX7, TRIM66, ZNF557, CYRIA, CCDC18, MED1, ZNF91, PDS5B, CPSF7, ZYG11B, SLC7A5, PILRA, PRRT3, NNT

Column: pcbi.1010761.s009.xlsx-Epi_GEMs-V1803
Genes (45): GMPR, IP6K1, PDE4DIP, KCTD21, MIS18BP1, AP5B1, CHMP6, ZBTB38, PPTC7, AUTS2, STEAP2, PDK3, CD5, PGBD2, ARL4C, ATG7, DENND6B, RAPGEF2, HDAC10, METTL3, ASB8, BKGD, FRAT2, SUGP2, POLR2A, PHLPP2, STX12, TRMT1, SPRR3, CNOT8, NUFIP2, ABHD3, TNFSF12, TSHZ1, AKAP7, TENT5C, DUOX1, TTYH3, KLHL2, CAMK2G, EPC2, GUCY1A1, DUSP2, SCYL2, ZNF692

Column: pcbi.1010761.s009.xlsx-Epi_GEMs-V1804
Genes (45): G2E3, STK39, HIRA, SAP30, ADTRP, CENPF, ZFP90, JAG1, HIC2, AASDH, DDX39B, XRCC4, NCOA6, LDLR, ARID4A, ANKRD35, RGS16, S100A13, NELL2, SLC35A1, TNFSF12, RAB2B, SLC43A2, NEIL2, EGFL7, RFX3, PPP6R3, VPS9D1, LY6D, CLEC4A, DOP1A, LTB4R, CDK6, KLHL36, ZSCAN9, C1orf21, OMA1, TREM2, SLC15A4, HPGD, MYO15B, STRADA, TSPYL2, ZNF680, PXYLP1

Column: pcbi.1010761.s009.xlsx-Epi_GEMs-V1805
Genes (47): S100A16, STX1A, PTPRE, SACM1L, HCK, RANBP9, MROH8, ADNP, MAVS, ATG14, TMEM167B, ABCB7, RBM33, ATG9A, MARCKSL1, ZNF641, ZCCHC7, ZNF280B, PPP2R5A, CUL2, ZBTB49, MTHFR, NEMP2, APAF1, PPP1R9B, RFX7, EPS8L1, CPAMD8, TMEM80, LPAR5, ZNF783, HEPHL1, ZFC3H1, RB1, AKR1C3, KLK1, INKA2, AGAP6, USP9X, CCR10, CLDN10, IREB2, RFNG, ZNF830, FBRSL1, ABI3, AEBP2
